Paper: PMC9163412
Gene lists read by software from the paper's tables and supplementary files (Rummagene). Names were converted to human gene symbols, whatever the organism studied; row order is not kept.

Column: Table_1.xlsx-TABLE_S1-gene
Caption: identify other pathways that may be closely related to pyroptosis-related pathways, all DEGs ( **Table S1**)  Click here for additional data file
Genes (349): MXRA8, NLGN4Y, CREB3L1, CD19, TNFSF13, SLC26A3, IQCN, LIMS2, SOD3, WTIP, STARD3NL, ECE1, KLHL41, C22orf42, TMEM63A, DIPK2B, PLA1A, PDZRN4, MXD4, TSPOAP1, IGSF5, PTMS, SLC26A5, SNX31, IL1RAPL1, OLFM2, MPZL3, COL4A5, ASB5, TC2N, BCAM, CSRNP3, VGLL3, PLVAP, CHRM3, ZFPL1, PAFAH2, SCARB2, WNT11, GSX1, KLF3, PPP1R10, SMCR8, CCL2, KCNB1, NRG2, PTP4A3, LPCAT3, GHR, PTPA, CFAP43, KLHL22, SYTL4, PLPPR2, CCN2, PPP1R13B, ATXN1L, AGAP4, SYNPO, APH1B, AMPD3, GSN, TGM2, PEX10, CAB39L, AGTRAP, ST8SIA5, TMEM129, GPM6A, DDIT4L, TMEM63B, NR2E3, HOXC5, MMP19, AUH, DYNC1I2, OTUD7B, SIX1, GRIK1, FAM111A, NCAPD3, CD82, VN1R2, SERINC5, FAM117B, SV2B, CORO1B, DHRS3, ARF6, FLOT2, ACP3, IL17RD, CHN2, TMPRSS11E, PSTPIP1, STK31, TMEM141, HMGXB3, DENND1A, MLEC, LPAR2, SLC27A4, TEC, GRHL2, ZNF592, PTOV1, SLC33A2, TRPC6, FGG, DUSP26, ST14, RALGAPA2, SFXN2, TACC2, CA11, MMP26, ELF3, BCL3, GSTT2, GRINA, NEO1, SEC61A1, ACOT8, ZNF641, HES3, RAMP1, MYO18B, NICN1, NME4, SLC18A2, IL34, SCML4, PPP1R1B, LCE5A, PEX11G, TSPO, ADAMTSL3, C4B, EFCAB7, EGR1, RASEF, TAOK3, SNX33, ISOC2, DCAF7, RUSF1, FASTK, FLT1, NUBP2, FBXW4, ATP6V1C2, DAAM1, ADAM33, PHETA1, TNNI1, LIPH, EVPL, ACTN1, UTRN, CLN3, DNAL1, NBL1, PSENEN, RNPEPL1, GCNT1, HMGCL, FXYD7, RORB, KCNE3, GLUD2, LFNG, CRAT, OR13C4, JMJD4, TMEM11, SYNJ2BP, ZNF649, ZDHHC21, ARSA, MAPK13, DACH2, MARK2, PLAC8L1, FAM162B, MAGED2, GABRB3, COLEC11, APOBEC3H, C11orf96, CCDC17, OR4X2, MAP3K8, TULP2, ATP11A, BEX2, ACER1, ABCA10, TEX38, KIF13B, CTNND1, PYGO1, SEMA3C, RAB40A, NFIB, ACE, OR8B8, TSPAN17, SYBU, RDH12, PARP11, SLC46A1, CDYL2, ARHGAP35, CMTM4, ECRG4, GRIN2D, TSPAN15, GOLM1, PDE4D, SPATA20, CROT, ALX3, SPIN2A, RSPH3, LRFN3, TM7SF2, SELENOW, RAB25, SIGLEC8, NELL2, CLVS2, OR4E2, AP1M2, IKZF2, NECAB3, GPR27, MACROH2A2, SERF2, KLC2, COL9A2, RAB3D, CAMSAP3, TLE3, PPP3CA, SYT13, HSPA1B, RORC, UBE3A, PDK1, SRL, AQP1, CEP72, JUP, MKNK1, MUC3B, ADPRH, PRAC1, TGM5, PCDHA7, PCNX2, LARGE2, SMPD2, SORL1, HMG20B, CA13, EPHX1, CCDC141, CRB3, CHODL, MYL7, C11orf71, OR56A4, JMJD1C, ALKBH7, NAALADL2, MAZ, KRTCAP3, SLC6A1, GBP5, CMA1, VMA22, MAPK8IP1, KCNN4, SEZ6L2, STEAP4, HIPK2, VASP, WBP1L, RNF19A, TPSAB1, RBM47, DLX5, SLC26A2, FBXO27, SLC8B1, OR7A10, CYP2C8, SLC75A1, DCK, ZNF524, EEF2, OR13A1, ADGRG2, PLEKHB2, SRD5A2, RUNDC3B, GATA2, SLC1A1, IGSF22, INHBB, MIB2, CD151, RSPH9, SELENON, RFFL, WNK2, RNF135, CACNA1D, SSC5D, GJB1, LRFN1, CHDH, PCDHGB1, CYFIP1, RPS6KB2, LAMC2, NBEAL2, RTN4, HDLBP, LSR, SLC16A9, CLEC4A, R3HCC1, STEAP1, GNB2, TMTC2, LDAF1, CDS1, DNAJC4, C9orf72, TFF3, STAC2, DGCR2, LRATD1, DIO1, CASQ2, SGCA, TBC1D8B, ZNF493
